Paper: PMC2736983
Gene lists read by software from the paper's tables and supplementary files (Rummagene). Names were converted to human gene symbols, whatever the organism studied; row order is not kept.

Column: 1755-8794-2-49-S1.xls-100mostStable_IntBetween5and10-Gene_Symbol
Caption: broad range of expression levels from our Affymetrix data on the 526 samples (Table **1**)  Additional file 1100 Most Stable Genes and 10 Affy Candidate Reference Genes. Information on sheet 2 represents the 100 most stable genes including Affynetrix probe-set IDs, reference public IDs, gene symbols, and expression levels. The data on sheet 2 represents the 10 Affymetrix candidate reference genes with probe-sets, ABI assay, and expression levels information  Click here for file
Genes (69): A4GALT, ANAPC16, APBA3, ARHGEF2, CDK11A, CDK11B, CHMP4A, CRTC1, CRY2, CSNK1G2, DAXX, DCTN2, DECR1, DEDD, DIP2C, EIF1, EIF4EBP2, EXOSC3, EXOSC7, EZH1, FARP1, FPGS, FUT4, GINS2, GNAS, GTSE1, HADHA, IFNAR2, IKZF1, JRK, KAT5, KCMF1, LCP2, LRCH4, LYPLA2, MAP1LC3B, MAPRE2, MRPL41, NACC1, NEU3, NUMBL, PDE6D, PEX16, PFKL, PI4KB, PPP6C, PRKAR2A, PRKRIP1, PSMC1, PSMD4, PTBP1, RDH11, RPP25L, RRP1, SAFB2, SAP18, SEC13, SFT2D1, SNRPC, SORBS3, TINF2, TRAP1, TRIOBP, TSPAN32, UBE2N, USP7, VEZF1, YWHAE, ZDHHC5

Column: 1755-8794-2-49-S1.xls-subset_10AffyCandidateRefGenes-Common_Name
Genes (10): A4GALT, CRY2, CSNK1G2, DECR1, FARP1, FPGS, GINS2, MAPRE2, PEX16, TRAP1

Column: 1755-8794-2-49.nxml--Gene_Symbol
Caption: as factors. CSNK1G2 showed significant differences in expression between MS and control samples (Table **5**)  Diagnosis effect on the candidate control genesGeneFPGSACTbGINS2HMBSB2MFARP1A4GALTTRAP1GAPDHDECR1PPIBPEX16MAPRE2CRY2CSNK1G2
Genes (6): B2M, DECR1, FPGS, HMBS, PPIB, TRAP1

Column: 1755-8794-2-49.nxml--Gene_Name
Genes (15): A4GALT, ACTB, B2M, CRY2, CSNK1G2, DECR1, FARP1, FPGS, GAPDH, GINS2, HMBS, MAPRE2, PEX16, PPIB, TRAP1

Column: 1755-8794-2-49.nxml--Unnamed_0
Genes (14): A4GALT, B2M, CRY2, CSNK1G2, DECR1, FARP1, FPGS, GAPDH, GINS2, HMBS, MAPRE2, PEX16, PPIB, TRAP1
